Paper: PMC7576285
Source: Rummagene, which extracts columns of genes from supplementary tables. Genes are given as human symbols even where the study used another organism, and not in the table's order.

Column: JCMM-24-11243-s002.xlsx-Sheet1-Table_S2_Experimentally_verified_immune-_or_cancer-related_genes_and_lncRNAs_in_our_study
Caption: genes and lncRNAs were associated with immune functions and cancer in previous experiments (Table **S2**)  Table S2  Click here for additional data file
Genes (16): MME, SCG2, TRAF3IP3, ST8SIA1, PTGIR, FDX1, CD1B, LMNB1, DCSTAMP, CD1A, ABCB4, SLC22A4, IDO1, FABP4, MMP12, CD101
